Source: Rummagene, which extracts columns of genes from supplementary tables. Genes are given as human symbols even where the study used another organism, and not in the table's order.

Genes (12): CXCL10, CCL11, CXCL1, CCL14, CXCL8, CCL27, CXCL2, CXCL5, CXCL9, CCL13, CXCL11, CXCL3
Column: supp_M000050-MCP201_M0-00050-MCP-suppl_tables_1-13.xls-suppl_table_1-Unnamed_1
Caption: Supplemental Data

Genes (11): CCL11, CCL27, CXCL2, CCL14, CXCL9, CXCL1, CXCL8, CCL13, CXCL3, CXCL5, CXCL11
Column: supp_M000050-MCP201_M0-00050-MCP-suppl_tables_1-13.xls-suppl_table_3-Unnamed_10
Caption: Supplemental Data

Paper: PMC2871422
